Paper: PMC8581323
Source: Rummagene, which extracts columns of genes from supplementary tables. Genes are given as human symbols even where the study used another organism, and not in the table's order.

Column: JCMM-25-10736.nxml--SYMBOL
Caption: Upon comparing the case and control samples, we obtained a total of **1**  Differentially Expressed Genes of these two datasetsGSE5406ASPNLUMEIF1AYNPPAHBBMXRA5COL1A1RPS4Y1PLA2G2ACYP4B1SERPINA3CCT2CNN1FCN3ANKRD2PTX3CD163MYH6NRAPGLULFKBP5HOPXIL1RL1MYOTGSE57338SFRP4OGNFRZBHMGCS2SLCO4A1VSIG4LYVE1SERPINE1
Genes (32): ANKRD2, ASPN, CCT2, CD163, CNN1, COL1A1, CYP4B1, EIF1AY, FCN3, FKBP5, FRZB, GLUL, HBB, HMGCS2, HOPX, IL33R, LUM, LYVE1, MXRA5, MYH6, MYOT, NPPA, NRAP, OGN, PLA2G2A, PTX3, RPS4Y1, SERPINA3, SERPINE1, SFRP4, SLCO4A1, VSIG4
